Paper: PMC10580862
Gene lists read by software from the paper's tables and supplementary files (Rummagene). Names were converted to human gene symbols, whatever the organism studied; row order is not kept.

Column: KGMI_15_2265138.nxml--Names_Alias
Genes (11): DIAPH3, EFCAB14, FBXO32, HACE1, IGFBP7, KCNB1, SASH1, SCIN, SEMA3F, SIX1, TSPAN13
